Paper: PMC3842248
Gene lists read by software from the paper's tables and supplementary files (Rummagene). Names were converted to human gene symbols, whatever the organism studied; row order is not kept.

Column: pone.0081217.s005.docx-0-Ensembl_Gene_ID
Caption: sequences coding for PWWP Interacting Regions (PIR) were selected for further studies (listed in **Table S1**)  List Of Cellular Partners Of Ledgf Pwwp Identified By Yeast Two Hybrid (Y2h). Ensembl Gene ID, gene name and protein description and number of Y2H hits are indicated for each partner identified.(DOCX)  Click here for additional data file
Genes (12): CNRIP1 COPS5 CXXC1 DICER1 MAP1A MAP1S MB21D2 MCM7 NOVA1 RLF TOX4 TRIM28
